Gene lists read by software from the paper's tables and supplementary files (Rummagene). Names were converted to human gene symbols, whatever the organism studied; row order is not kept.

Genes (60): BTN3A1, BTN3A2, CCL5, CD27, CD274, CD276, CD28, CD40, CD40LG, CD70, CD80, CTLA4, CX3CL1, CXCL10, CXCL9, EDNRB, ENTPD1, GZMA, HAVCR2, HLA-A, HLA-B, HLA-C, HLA-DPA1, HLA-DPB1, HLA-DQA1, HLA-DQB1, HLA-DQB2, HLA-DRA, HLA-DRB1, HMGB1, ICAM1, ICOS, IDO1, IFNG, IL1A, IL1B, IL2RA, ITGB2, LAG3, MICA, MICB, PDCD1, PDCD1LG2, PRF1, SELP, SLAMF7, TGFB1, TIGIT, TLR4, TNF, TNFRSF14, TNFRSF18, TNFRSF4, TNFRSF9, TNFSF4, TNFSF9, VEGFA, VEGFB, VSIR, VTCN1
Column: thnov10p8633s7.xlsx-Table_S6_IM_gene_risk_score_cor-IM_gene
Caption: Supplementary table 6  Click here for additional data file

Paper: PMC7392024
